Source: Rummagene, which extracts columns of genes from supplementary tables. Genes are given as human symbols even where the study used another organism, and not in the table's order.

Genes (5): KRT4, KRT1, KRT7, KRT5, KRT3
Column: molecules-27-07725.nxml--Unnamed_0
Caption: structure has seven non-equivalent {K[(diglyme)/(THF)2][1,2-Ph2-(4-MeOC6H4)C5H2]} fragments. The selected distances in 4a are presented in **Table 4**  Selected distances and distance ranges (Å) in 4aK1K2K3K4K5K6K7

Paper: PMC9696914
